Paper: PMC5978932
Gene lists read by software from the paper's tables and supplementary files (Rummagene). Names were converted to human gene symbols, whatever the organism studied; row order is not kept.

Column: 436_2018_Article_5783.nxml--Sample
Genes (6): ATP5PF, F2, F3, F5, F7, F8
